Paper: PMC7969813
Gene lists read by software from the paper's tables and supplementary files (Rummagene). Names were converted to human gene symbols, whatever the organism studied; row order is not kept.

Column: fphys-12-643580.nxml--Genes; fphys-12-643580.nxml--Age
Caption: in the Pectoralis major of the two lines at hatching and 5 days later (**Table 4**)  Relative mRNA abundance of genes1 coding SLC2A1, SLC2A3, SLC2A8, SLC2A12, CS, LDHa, and HAD in the Pectoralis major muscles of chicks of the pHu+ and pHu− lines measured at hatching (D0) and 5 days post-hatching (D5)LinesSLC2A1SLC2A3SLC2A8SLC2A12CSHADLDHaLDHa/CS
Genes (5): CS SLC2A1 SLC2A12 SLC2A3 SLC2A8
